Paper: PMC11156623
Source: Rummagene, which extracts columns of genes from supplementary tables. Genes are given as human symbols even where the study used another organism, and not in the table's order.

Column: mmc2.xlsx-Stress_signatures-Stress_signatures_derived_from_Gene_Ontology_and_used_as_a_proxy_to_monitor_stress_response_activation_at_single_cell_level
Genes (79): AAAS, ATM, ATR, BAG1, BAG2, BAG3, BAG4, BAG5, CCAR2, COL4A6, CRYAB, DEDD2, DNAJB1, DNAJB6, DNAJC2, DNAJC7, FKBP4, GADD45B, GSK3B, HSF1, HSP90AA1, HSP90AB1, HSPA12A, HSPA12B, HSPA13, HSPA14, HSPA1A, HSPA1B, HSPA1L, HSPA2, HSPA4, HSPA4L, HSPA6, HSPA8, HSPA9, HSPB1, HSPB2, HSPH1, MAPK1, MAPK3, MAPKAPK2, MRPL18, NDC1, NUP107, NUP133, NUP153, NUP155, NUP160, NUP188, NUP205, NUP210, NUP214, NUP35, NUP37, NUP43, NUP50, NUP54, NUP62, NUP85, NUP88, NUP93, NUP98, POM121, POM121C, RAE1, RANBP2, RLN1, RPA1, RPA2, RPA3, RPS19BP1, SEC13, SEH1L, SERPINH1, SIRT1, ST13, TNFRSF21, TPR, YWHAE

Column: mmc2.xlsx-Stress_signatures-Unnamed_1
Genes (58): ABCC3, ABCC4, AGER, ALDH3A1, BLVRB, CBR1, CBR3, CES1, CES2, CES3, CES4A, EGR1, EPHA2, EPHA3, FGF13, G6PD, GCLC, GCLM, GGT1, GPX2, GPX3, GSR, GSTA1, GSTA4, GSTM2, GSTM3, GSTM4, GSTM5, GSTP1, HBEGF, HGF, HMOX1, KEAP1, MAFF, MAFG, ME1, MGST2, MGST3, NFE2L2, NQO1, NRG1, PDGFB, PGD, PPARD, PRDX1, PRDX6, PTGR1, RXRA, SERPINA1, SOD3, SQSTM1, TGFA, TGFB1, TGFB2, TGFBR2, TXN, TXNRD1, TXNRD3

Column: mmc2.xlsx-Stress_signatures-Unnamed_2
Genes (47): AMFR, ATF3, ATF4, ATF6, ATF6B, CCND1, CDK5RAP3, CREB3, CREB3L1, CREB3L2, CREB3L4, CREBZF, CTH, DDIT3, DERL1, DERL2, DERL3, DNAJC10, EIF2AK2, EIF2AK3, EIF2S1, ERLEC1, ERMP1, ERN1, HERPUD1, HERPUD2, HSPA5, MBTPS1, MBTPS2, OS9, PARP16, PPP1R15A, PTPN1, QRICH1, RHBDD2, SERP1, SERP2, STC2, STUB1, TBL2, TMED2, TMTC4, VAPB, VCP, WFS1, XBP1, YOD1

Column: mmc2.xlsx-Stress_signatures-Unnamed_3
Genes (115): ACAA2, ADAM8, ADO, AK4, ANGPT4, AQP1, AQP3, ATF2, ATP7A, BAD, BCL2, BMP7, BNIP3, BNIP3L, BRIP1, CARD16, CASR, CBS, CCNA2, CDKN1B, CFLAR, CITED2, CLCA1, CPEB1, CPEB2, CYBB, DDR2, DNMT3A, E2F1, EDN1, EGLN1, EGLN2, EGLN3, ENDOG, EPAS1, ERO1A, FABP1, FAM162A, FMN2, FOS, GATA6, GNGT1, HIF1A, HIF1AN, HILPDA, HIPK2, HP1BP3, HYOU1, IRAK1, JUND, KCND2, KCNK2, KCNK3, KCNMB1, LMNA, MDM2, MDM4, MGARP, MIEF1, MLST8, MPL, MT3, MTOR, MYC, NDNF, NDRG1, NKX3-1, NOP53, NOTCH1, NPEPPS, OPRD1, P4HB, PDK1, PDK3, PGK1, PHB2, PINK1, PLK3, PMAIP1, PPARG, PRKAA1, PRKCE, PTGIS, PTGS2, RBPJ, RGCC, RORA, RPTOR, SCN2A, SDHD, SDIM1, SFRP1, SIRT2, SIRT4, SLC29A1, SLC2A4, SLC8A1, SLC8A3, SLC9A1, SRC, STC1, STOX1, SUV39H1, SUV39H2, TERT, TIGAR, TP53, TREM2, TWIST1, UBQLN1, UCN3, VASN, VEGFA, VHL, ZFP36L1

Column: mmc2.xlsx-Stress_signatures-Unnamed_4
Genes (232): AATF, ABL1, ACER2, ALKBH7, ALKBH8, APBB1, APC, APLF, ASH2L, ATMIN, BABAM2, BARD1, BATF, BAZ1B, BCL3, BCL6, BLM, BOD1L1, BRAT1, BRCA1, BRD4, BRSK1, BTG2, CASP2, CASP3, CASP9, CBL, CBX1, CBX3, CBX5, CCDC13, CCNK, CDK3, CDKN1A, CDKN2AIP, CENPS, CFAP410, CGAS, CHCHD6, CHD1L, CHD2, CHEK1, CHEK2, CIB1, CRADD, CTC1, CTLA4, CUL4A, CUL4B, DCPH1, DCUN1D5, DDB1, DDB2, DDR1, DDX11, DTL, DTX3L, DYRK2, ERCC8, ETAA1, FAAP20, FAM111A, FANCF, FANCG, FANCL, FBH1, FBXO31, FBXO45, FLYWCH1, FOXO1, FOXP1, GNL1, H2AX, HELB, HERC2, HMCES, HPF1, HROB, HUS1, IKBKG, IMMP2L, INIP, INTS3, IRF3, IRF7, KAT5, KIN, LYN, MACROD1, MACROD2, MAPK15, MASTL, MCM10, MCM7, MCM8, MCM9, MCTS1, MEN1, METTL3, MICA, MMS19, MNDA, MORC2, MRE11, MRNIP, MTREX, NABP1, NABP2, NAE1, NCOA6, NEK4, NFAT5, NFATC2, NIPBL, NOP53, NPAS2, NRDE2, NUAK1, NUPR2, OARD1, OGG1, OTUB1, PAK1, PARP1, PARP4, PAXX, PCLAF, PHF1, PIDD1, PIERCE1, POLB, POLE3, POLK, POLQ, PPP4R3A, PPP4R3B, PPP4R3C, PRAP1, PRKDC, PSEN1, PSME4, RAD1, RAD17, RAD18, RAD50, RAD51, RAD51AP1, RAD9A, RBBP5, RBBP6, RBM24, RBX1, RFWD3, RIF1, RNF168, RNF169, RNF8, RPS3, SAMHD1, SETD1A, SETD7, SETX, SGK1, SHPRH, SIRT7, SLF1, SLF2, SLFN11, SMARCAL1, SMC5, SMC6, SPATA18, SPDYA, SPIDR, SPINDOC, SPRTN, STK11, STXBP4, SUSD6, TAF1, TAF9, TANK, TAOK1, TAOK2, TAOK3, TFDP3, TIMELESS, TLK1, TLK2, TOP2A, TOPBP1, TOPORS, TP53BP1, TP73, TRAF6, TRAIP, TRIP12, TTC5, UBA1, UBA7, UBE2B, UBE2E2, UBE2T, UBQLN4, UBR5, UFL1, USP10, USP16, USP28, USP47, VAV3, VCPIP1, VRK1, WAC, WDR4, WDR48, WDR76, WRN, XIAP, XRCC3, XRCC5, YAP1, YY1, ZBTB1, ZBTB38, ZBTB4, ZBTB40, ZC3H12A, ZDHHC16, ZMAT3, ZNF385A, ZRANB3

Column: mmc2.xlsx-Stromal_Subpopulations-Stromal_subpopulation_gene_signatures_defined_by_differential_gene_expression_analysis
Genes (11): APOD, C3, C7, CFD, CLU, FXYD1, IL6, LIF, NFIA, OGN, RARRES1

Column: mmc2.xlsx-Stromal_Subpopulations-Unnamed_1
Genes (9): ACTA2, COL10A1, COL11A1, COL12A1, INHBA, MFAP2, PLAU, POSTN, SDC1

Column: mmc2.xlsx-Stromal_Subpopulations-Unnamed_3
Genes (9): CALB2, CLDN1, CXCL6, EGFL6, HP, PLA2G2A, PRG4, PROCR, UPK3B

Column: mmc2.xlsx-Stromal_Subpopulations-Unnamed_4
Genes (17): ARHGDIB, CCDC102B, CHN1, COX4I2, COXFA4L2, CTSC, CYGB, GUCY1A2, HIGD1B, IGFBP2, KCNJ8, NID1, PLXDC1, RGS5, SEPTIN11, TFPI, THY1

Column: mmc2.xlsx-Stromal_Subpopulations-Unnamed_5
Genes (10): BCAM, CSRP1, MT1M, MYH11, NET1, NTRK2, PHLDA2, PLN, RERGL, SORBS2

Column: mmc5.xlsx-breast_osr_dotplot-Unnamed_0; mmc5.xlsx-breast_osr_dotplot-features_plot
Genes (14): EGR1, GPX3, GSTM3, GSTP1, HMOX1, MGST2, MGST3, PRDX1, PRDX6, SERPINA1, SOD3, SQSTM1, TGFBR2, TXN

Column: mmc5.xlsx-breast_hysr_dotplot-Unnamed_0; mmc5.xlsx-breast_hysr_dotplot-features_plot
Genes (16): AQP1, CFLAR, CYBB, EPAS1, FOS, HIF1A, JUND, LMNA, MYC, NDRG1, P4HB, PGK1, RGCC, SLC29A1, TREM2, ZFP36L1

Column: mmc5.xlsx-breast_hsr_dotplot-Unnamed_0; mmc5.xlsx-breast_hsr_dotplot-features_plot
Genes (14): CRYAB, DNAJB1, DNAJB6, GADD45B, HSP90AA1, HSP90AB1, HSPA1A, HSPA1B, HSPA8, HSPB1, IFT25, SERPINH1, ST13, YWHAE

Column: mmc5.xlsx-breast_upr_dotplot-Unnamed_0; mmc5.xlsx-breast_upr_dotplot-features_plot
Genes (10): ATF3, ATF4, CCND1, DERL3, HERPUD1, HSPA5, PPP1R15A, SERP1, TMED2, XBP1

Column: mmc5.xlsx-breast_ddr_dotplot-Unnamed_0; mmc5.xlsx-breast_ddr_dotplot-features_plot
Genes (11): BTG2, CBX3, CDKN1A, CIB1, FOXP1, LYN, MNDA, RBX1, RPS3, SAMHD1, SGK1

Column: mmc5.xlsx-pancreas_osr_dotplot-Unnamed_0; mmc5.xlsx-pancreas_osr_dotplot-features_plot
Genes (21): BLVRB, EGR1, GPX2, GPX3, GSTM3, GSTP1, HMOX1, MGST2, MGST3, NFE2L2, NQO1, PGD, PRDX1, PRDX6, SERPINA1, SERPINA11, SOD3, SQSTM1, TGFB1, TGFBR2, TXN

Column: mmc5.xlsx-pancreas_hysr_dotplot-Unnamed_0; mmc5.xlsx-pancreas_hysr_dotplot-features_plot
Genes (28): AQP1, BNIP3L, CARD16, CDKN1B, CFLAR, CYBB, DDR2, EPAS1, FAM162A, FOS, HIF1A, HP1BP3, JUND, LMNA, MYC, NDRG1, NOP53, P4HB, PGK1, PLK3, PTGS2, RBPJ, RGCC, RORA, SDHD, STC1, VEGFA, ZFP36L1

Column: mmc5.xlsx-pancreas_hsr_dotplot-Unnamed_0; mmc5.xlsx-pancreas_hsr_dotplot-features_plot
Genes (21): ATM, CRYAB, DNAJB1, DNAJB11, DNAJB6, DNAJC7, GADD45B, HSP90AA1, HSP90AB1, HSPA1A, HSPA1B, HSPA8, HSPA9, HSPB1, HSPH1, IFT25, RPS19BP1, SERPINH1, ST13, TPR, YWHAE

Column: mmc5.xlsx-pancreas_upr_dotplot-Unnamed_0; mmc5.xlsx-pancreas_upr_dotplot-features_plot
Genes (15): ATF3, ATF4, CCND1, DDIT3, DERL3, ERLEC1, HERPUD1, HSPA5, OS9, PPP1R15A, RHBDD2, SERP1, TMED2, VCP, XBP1

Column: mmc5.xlsx-pancreas_ddr_dotplot-Unnamed_0; mmc5.xlsx-pancreas_ddr_dotplot-features_plot
Genes (29): ALKBH7, BATF, BOD1L1, BTG2, CBX3, CDKN1A, CHD2, CIB1, FOXP1, LYN, MNDA, NABP1, NOP53, NUAK1, PAK1, PARP1, PARP11, PARP4, RBX1, RPS3, SAMHD1, SGK1, TAOK3, UBA7, UBE2B, WAC, XRCC5, YY1, ZBTB38

Column: mmc5.xlsx-ovary_osr_dotplot-Unnamed_0; mmc5.xlsx-ovary_osr_dotplot-features_plot
Genes (13): BLVRB, EGR1, GPX3, GSTP1, MGST2, MGST3, PRDX1, PRDX6, SERPINA1, SOD3, SQSTM1, TGFBR2, TXN

Column: mmc5.xlsx-ovary_hysr_dotplot-Unnamed_0; mmc5.xlsx-ovary_hysr_dotplot-features_plot
Genes (18): AQP1, BNIP3L, CFLAR, CYBB, EPAS1, FAM162A, FOS, HIF1A, JUND, LMNA, NOP53, P4HB, PGK1, PHB2, RBPJ, RGCC, TREM2, ZFP36L1

Column: mmc5.xlsx-ovary_hsr_dotplot-Unnamed_0; mmc5.xlsx-ovary_hsr_dotplot-features_plot
Genes (16): CRYAB, DNAJB1, DNAJB11, DNAJB12, DNAJB6, GADD45B, HSP90AA1, HSP90AB1, HSPA1A, HSPA8, HSPB1, IFT25, RPS19BP1, SERPINH1, ST13, YWHAE

Column: mmc5.xlsx-ovary_upr_dotplot-Unnamed_0; mmc5.xlsx-ovary_upr_dotplot-features_plot
Genes (9): ATF3, ATF4, DERL3, HERPUD1, HSPA5, PPP1R15A, SERP1, TMED2, XBP1

Column: mmc5.xlsx-ovary_ddr_dotplot-Unnamed_0; mmc5.xlsx-ovary_ddr_dotplot-features_plot
Genes (10): ALKBH7, BTG2, CBX3, CDKN1A, CIB1, FOXP1, NOP53, RBX1, RPS3, SGK1

Column: mmc5.xlsx-prostate_osr_dotplot-Unnamed_0; mmc5.xlsx-prostate_osr_dotplot-features_plot
Genes (18): ABCC4, BLVRB, EGR1, GPX3, GSTP1, HBEGF, HMOX1, MAFF, MGST2, MGST3, NFE2L2, PRDX1, PRDX6, SERPINA1, SOD3, SQSTM1, TGFBR2, TXN

Column: mmc5.xlsx-prostate_hysr_dotplot-Unnamed_0; mmc5.xlsx-prostate_hysr_dotplot-features_plot
Genes (33): AQP1, BNIP3, BNIP3L, CARD16, CFLAR, CITED2, CYBB, DDR2, EPAS1, FAM162A, FOS, HIF1A, HIPK2, HP1BP3, JUND, LMNA, MDM4, MYC, NDRG1, NKX3-1, P4HB, PGK1, PHB2, PINK1, PLK3, PMAIP1, PTGS2, RBPJ, RGCC, RORA, SDHD, TREM2, ZFP36L1

Column: mmc5.xlsx-prostate_hsr_dotplot-Unnamed_0; mmc5.xlsx-prostate_hsr_dotplot-features_plot
Genes (28): ATM, BAG1, BAG3, CRYAB, DEDD2, DNAJB1, DNAJB11, DNAJB12, DNAJB13, DNAJB6, FKBP4, GADD45B, HSP90AA1, HSP90AB1, HSPA1A, HSPA1B, HSPA6, HSPA8, HSPA9, HSPB1, HSPH1, IFT25, MRPL18, RPS19BP1, SERPINH1, ST13, TPR, YWHAE

Column: mmc5.xlsx-prostate_upr_dotplot-Unnamed_0; mmc5.xlsx-prostate_upr_dotplot-features_plot
Genes (16): ATF3, ATF4, CCND1, CREB3L1, CREB3L4, DDIT3, ERLEC1, HERPUD1, HSPA5, PPP1R15A, PTPN1, SERP1, STUB1, TMED2, VCP, XBP1

Column: mmc5.xlsx-prostate_ddr_dotplot-Unnamed_0; mmc5.xlsx-prostate_ddr_dotplot-features_plot
Genes (27): ALKBH7, BRD4, BTG2, CBX3, CDKN1A, CIB1, FAAP20, FOXP1, LYN, MNDA, NABP1, NUAK1, PAK1, PARP1, RBBP6, RBX1, RPS3, SAMHD1, SGK1, TANK, TAOK3, UBE2B, USP16, WAC, XRCC5, YY1, ZBTB38
